Source: Rummagene, which extracts columns of genes from supplementary tables. Genes are given as human symbols even where the study used another organism, and not in the table's order.

Genes (9): CTNNA2, FYB1, GAD1, NFIB, PITX1, RAMP1, RBPMS, TBC1D9, UNC13C
Column: 41398_2020_Article_900.nxml--Hypothesis-free_algorithm
Caption: In the hypothesis-free algorithm 55 and **2**  Cardinal and reactional candidate genes obtained from the whole-transcriptome profiling using hypothesis free and pathway-guided algorithmsGeneTBC1D9UNC13CRAMP1FYBCTNNA2NFIBGAD1PITX1RBPMS

Genes (49): ADTRP, AIF1, ANXA1, ARL4C, ARMH1, C1orf162, CABP1, CDC42BPA, CFAP20DC, CLMN, CTNNA2, FERMT2, FNIP2, FYB1, GAD1, GCNT1, GSTT1, GZMH, HES4, IRAK3, ISX, ITGAX, LILRB4, MACROD2, METTL21A, NEUROG2, NFIB, NLRP2, OBSL1, ODAD3, PITX1, PTPRJ, RAMP1, RBPMS, RPH3AL, RUNX1, SERPINB6, SIRPA, SLC32A1, SLC39A8, TBC1D9, TMBIM4, TMEM51, TMEM65, UNC13C, VCAM1, VPREB3, WWTR1, YPEL1
Column: 41398_2020_900_MOESM3_ESM.xlsx-Supp_4-Unnamed_4
Caption: were stratified on their clinical diagnosis and therapy profiles. Bipolar disorder patients (n = **1**)  Supplementary Tables

Genes (851): AADAT, ABCB4, ABCC3, ABCG2, ABTB3, ACAP1, ACP5, ACTG2, ACVR1, ACVR1B, ACY3, ADA2, ADAMTS1, ADGRA1, ADGRA3, ADGRF1, ADGRF4, ADGRG3, ADGRG6, ADGRL2, ADIRF, ADORA2B, AFAP1L1, AGAP1, AICDA, AIF1, AIF1L, AIM2, AJAP1, AKR1C8, ALDH1A3, ALDH3A1, ALOX5, ALOX5AP, AMIGO2, AMOTL2, ANK3, ANKRD2, ANKRD44, ANKRD7, ANO1, ANTXR1, ANXA1, ANXA10, ANXA3, ANXA6, ANXA8L1, APBA2, APBB1IP, APCDD1, APELA, APOBEC3G, ARAP3, AREG, ARG1, ARHGAP15, ARHGAP30, ARHGAP32, ARHGAP9, ARHGEF10L, ARHGEF26, ARHGEF28, ARL14, ARMCX4, ARNT2, ARPIN, ARRDC4, ARSI, ASAP2, ASAP3, ATP13A4, ATP2A3, ATP4A, ATP8A2, ATP9A, B3GNT3, B3GNT5, BACE1, BARX2, BATF, BATF3, BCAS1, BCL2, BCL2A1, BEND7, BFSP2, BIN2, BLK, BLNK, BMP1, BMP7, BMPER, BNC1, BST2, BTK, BTLA, C14orf180, C16orf46, C19orf33, C1orf116, C4A, C5orf63, C6orf132, C8orf88, CABP1, CACNA1E, CACNG6, CALB2, CALD1, CAMK1D, CAMK2A, CAMK2N1, CAMP, CAPN5, CAV1, CAV2, CBFA2T3, CBLC, CCDC80, CCDC85A, CCDC88C, CCDC9B, CCL2, CCL20, CCL25, CCL3, CCL3L3, CCL4L2, CCN1, CCNI2, CCNO, CCR7, CD19, CD22, CD24, CD27, CD300A, CD300C, CD37, CD38, CD48, CD52, CD53, CD69, CD74, CD79B, CD9, CDA, CDC42EP1, CDC42EP2, CDC50B, CDH13, CDH2, CDH3, CDK20, CDS1, CELF2, CEP170B, CFAP96, CHI3L2, CHRNA7, CHST15, CIAPIN1, CIMIP2A, CKMT1A, CLDN1, CLDN14, CLDN4, CLDN7, CLEC17A, CLEC2D, CLIC3, CLIC6, CLU, CMKLR1, CMTM7, CMTM8, CNBD2, CNTN1, COBL, COBLL1, COL12A1, COL13A1, COL17A1, COL4A3, COL4A5, COL4A6, CPNE5, CR1L, CR2, CRB2, CRIM1, CRIP2, CRYBG2, CSF2, CST6, CSTA, CTDSPL, CTTN, CXADR, CXCL1, CXCR4, CXorf65, CYFIP2, CYP27C1, CYP2S1, CYTH4, CYTIP, DAB2IP, DDAH1, DDX43, DEFB103B, DEFB126, DENND2B, DENND3, DKK1, DKK3, DKK4, DNAAF3, DNAH17, DOCK1, DOCK2, DPYSL3, DPYSL4, DSC3, DSEL, DSG3, DSP, DUOX1, DUOXA1, DUSP6, DYNC2H1, EBF1, EBI3, ECM1, EDNRB, EEF1A2, EFEMP1, EFNB2, EFS, EGFR, EHD2, EHF, ELAPOR2, EMP1, EMP2, ENAH, ENTPD1, ENTPD3, EPB41L1, EPCAM, EPHX4, EPN3, ESRP1, ETNK2, EVI2A, EYA1, F13A1, F2RL1, F3, FAM110C, FAM78A, FBLIM1, FBLN1, FBN2, FCER2, FCGR2B, FCGR3A, FCRL5, FCRLA, FERMT1, FERMT2, FERMT3, FGA, FGD4, FGF13, FGFBP1, FGFR2, FGR, FHIP1A, FLG, FOXA1, FOXF2, FOXQ1, FRMD4B, FST, FXYD3, GABRG1, GALNT3, GALNT5, GATA6, GCSAM, GHR, GIMAP1, GIMAP4, GIMAP5, GIMAP6, GIMAP7, GJA1, GJB3, GJB4, GJB5, GKN1, GLDC, GLI3, GLOD5, GLT1D1, GMFG, GNB4, GNG12, GNG7, GNGT2, GPR160, GPR18, GPR183, GPR65, GPR87, GPRC5A, GPSM1, GPX2, GPX8, GRHL2, GULP1, HAAO, HAS3, HCLS1, HCST, HLA-DMB, HLA-DOA, HLA-DPA1, HLA-DPB1, HLA-DQA1, HLA-DQA2, HLA-DRA, HLA-DRB4, HLA-DRB5, HMCN1, HMGA2, HOMER3, HORMAD1, HOXA10, HOXA2, HOXA3, HOXA7, HOXA9, HOXC9, HRH4, HS3ST2, HTR7, HTRA1, HVCN1, ICAM4, ID1, IFI44L, IGF1, IGF2BP2, IGFBP3, IGFBP6, IGFBP7, IGLL5, IKZF1, IKZF3, IL10RA, IL11, IL16, IL18, IL1RN, IL21R, IL2RB, IL2RG, IL3RA, IL4I1, IL7R, INHBA, INPP5D, IPCEF1, IQCJ-SCHIP1, IQSEC2, IRAG2, IRF4, IRF6, IRF8, IRX1, IRX2, IRX3, IRX4, ITGA6, ITGAL, ITGBL1, ITM2A, JAG2, JAKMIP1, JAM2, JCAD, JCHAIN, JPH1, KCNJ10, KCNN3, KDF1, KIAA1549, KIAA1671, KIR2DS3, KIRREL1, KIRREL2, KISS1R, KITLG, KLHL13, KLHL34, KLHL6, KLK3, KLK5, KLK7, KLK8, KLRK1, KPNA7, KRABD1, KRT13, KRT14, KRT15, KRT17, KRT18, KRT19, KRT5, KRT6A, KRT6B, KRT6C, KRT8, KRT80, KRT83, KRTAP10-4, KRTAP15-1, KYNU, LAD1, LAMA3, LAMB1, LAMB2, LAMB3, LAMC2, LAMP5, LAPTM5, LARP6, LAYN, LCP1, LCP2, LDOC1, LGALS14, LGALS7, LILRB1, LIMCH1, LIPG, LOXL2, LPAR1, LRCOL1, LRP11, LRRC7, LRRC8E, LRRTM1, LSP1, LTA, LTBR, LTO1, LUZP2, LY75, LY96, LYPD1, LYPD6, MAGI1, MAL2, MAP2, MAP4K1, MAP7, MATN2, MCCD1, MCOLN2, MDFI, MECOM, MEI1, MET, MFAP3L, MFAP5, MGAT3, MGAT5B, MGST1, MICAL2, MICAL3, MID1, MISP, MITF, MLF1, MLLT3, MMP1, MMP10, MMP13, MMP14, MMP2, MPP3, MPPED2, MPZL2, MS4A1, MSGN1, MTUS2, MXRA8, MYBPC2, MYL7, MYLK, MYLK4, MYO1G, MYOF, MZB1, NALCN, NAV3, NCF1, NCF4, NCKAP1, NCKAP1L, NCR3, NCS1, NDUFC2, NECTIN2, NEDD4L, NEFH, NEFL, NGFR, NHSL1, NID2, NINJ2, NLRC3, NLRP7, NMU, NOD2, NOG, NREP, NRG1, NRIP1, NRP2, NTF3, NTN4, NUAK1, NUP210L, NXN, OGDHL, OLFML2A, OR2AT4, OR2T2, OR2V2, OR52B4, OR56A5, OR6N2, OR9A4, OSBPL10, OSBPL1A, OSBPL5, OSMR, OVOL2, P2RY10, P2RY2, P2RY6, P2RY8, PALLD, PAPPA, PARVA, PARVG, PCDH1, PCDHGB2, PCSK5, PCSK9, PDGFC, PDLIM4, PERP, PGAP4, PHACTR1, PHLDA1, PHLDB1, PIGK, PIK3R6, PKD1L2, PKDCC, PKDREJ, PKP1, PKP2, PKP3, PLAU, PLCE1, PLEK, PLEK2, PLEKHA5, PLEKHA7, PLK2, PLPP4, PLS1, PLXDC2, PLXNA2, PMEPA1, PNOC, POU2AF1, PPARG, PPFIA3, PPFIA4, PPIC, PPL, PPP1R14C, PPP1R1A, PPP2R2C, PRDM16, PRKCB, PROM2, PROSER2, PRR18, PRRG1, PRSS23, PRSS3, PRSS41, PRSS8, PSCA, PSG2, PSMA8, PTGES, PTGFRN, PTH2R, PTHLH, PTPN13, PTPN14, PTPN22, PTPN3, PTPN7, PTPRB, PTPRC, PTPRCAP, PTPRK, PVR, PVRIG, PXDN, QPRT, RAB25, RAB27B, RAB32, RAB33A, RAB37, RAI14, RARB, RASAL2, RASAL3, RASGRP3, RASIP1, RASSF2, RAVER2, RBFOX2, RBPMS, RCSD1, REG1B, RETREG2, RGL4, RGMA, RGS1, RGS5, RHBDF1, RHBDL2, RHOH, RHOXF1, RIMBP2, RIMKLA, RIN1, RIN2, RIPOR2, RIPOR3, RNASE6, RND3, RNF130, RNF144B, RNF152, RNF157, RNF17, RNF223, ROR1, RRAGD, RTKN2, RTN4RL1, RUBCNL, RUNX1, RUNX3, S100A14, S100A16, S100A2, S1PR4, SACK1A, SAMD4A, SAMSN1, SANBR, SASH3, SCARA3, SCHIP1, SCIMP, SCIN, SCNN1A, SCUBE3, SEBOX, SECTM1, SELL, SELPLG, SEMA3A, SEMA3C, SEMA3D, SERPINB2, SERPINB5, SERPINB6, SERPINB7, SERPINB9, SERTAD4, SETD7, SEZ6L2, SFN, SGPP2, SH2D3C, SH3BP4, SH3D19, SH3TC2, SIDT1, SIM2, SIT1, SIX4, SKAP1, SLAIN1, SLAMF1, SLC10A1, SLC14A1, SLC16A2, SLC17A9, SLC1A3, SLC22A23, SLC24A4, SLC25A24, SLC6A7, SLC6A8, SLC7A2, SLCO6A1, SLITRK3, SNAI2, SNCG, SNX22, SORCS2, SOST, SOX13, SOX15, SOX7, SP140, SP5, SPINK6, SPOCD1, SPOCK1, SPRR1A, SPRR2A, SPTB, SPTLC3, SRGN, ST6GALNAC2, ST6GALNAC5, ST8SIA4, STAC, STAG3, STARD9, STAT5A, STX3, SUSD1, SUSD3, SYNDIG1, SYT11, SYTL4, TACSTD2, TAS1R1, TBC1D10C, TBX3, TBX5, TBXT, TCL1A, TCN1, TESC, TGFBI, TGIF1, THBD, THBS1, THBS2, THSD4, TIMD4, TIMP2, TIMP3, TIPE2, TJP1, TLR10, TM4SF1, TMC5, TMEM158, TMEM45B, TMSB15B, TNC, TNFRSF11B, TNFRSF12A, TNFRSF13B, TNFRSF13C, TNFRSF17, TNFRSF21, TNFRSF8, TNFSF14, TNFSF15, TNNT1, TPPP3, TRAF3IP3, TRIM29, TRNP1, TRPC6, TRPV2, TSKU, TSPAN6, TUBAL3, TUBB2B, TUBB3, TULP1, TUSC3, TXNRD3, UCP2, UGT1A6, UGT1A8, UNC5B, VAV1, VEGFC, VIM, VLDLR, VSNL1, VSTM2A, VSTM2B, WDFY4, WIPF1, WLS, WNK2, WNT7A, WNT7B, XDH, XG, XK, YAP1, YIF1B, ZBTB32, ZEB1, ZFP42, ZNF175, ZNF365, ZNF462, ZNF488, ZNF491, ZNF518B, ZNF703, ZNF730
Column: 41398_2020_900_MOESM3_ESM.xlsx-Supp_6-Unnamed_2
Caption: were stratified on their clinical diagnosis and therapy profiles. Bipolar disorder patients (n = **1**)  Supplementary Tables

Paper: PMC7329820
